Gene lists read by software from the paper's tables and supplementary files (Rummagene). Names were converted to human gene symbols, whatever the organism studied; row order is not kept.

Genes (41): AHDC1, ARIH2, ARMH4, ATP11A, ATXN7L1, BHMT, C1orf53, CALCR, CCL23, CNTN5, CRYGD, DAB1, FBXW11, FGF10, GRM3, GRM7, KRT2, LMF1, LRRC4C, LY9, MAGI3, MEIS2, MPPED2, MSRB2, NDUFC1, NPY5R, NRXN1, RAPGEF3, RNF17, SAMD12, SCAF8, SCP2, SHISA3, SLC35E3, SMG7, SMIM21, TCERG1L, TMEM132D, TPST1, TWSG1, ZBTB44
Column: 12864_2026_13224_MOESM1_ESM.xlsx-TableS5_CrossPlat_overlap_DMC-gene

Paper: PMC13685235
